Source: Rummagene, which extracts columns of genes from supplementary tables. Genes are given as human symbols even where the study used another organism, and not in the table's order.

Genes (64): ARG1, CACNA2D3, CAMP, CCL2, CCL3L1, CCL7, CD3E, CD3G, CD52, CD8A, CD8B, CES1, CSF2, CTSW, CXCL10, CXCL8, CXCR3, CXCR6, DHRS9, DPM3, E2F7, EIF2AK1, EIF2AK2, EIF2AK3, FASLG, FOSB, HLA-DPB1, HLA-DQA2, IDO1, IFI27, IFI44L, IFIT1, IFITM2, IFITM3, IFNG, IKZF2, IL1A, IL1R2, IL6, ISG15, JAML, LAG3, MEFV, MME, MRPL53, MT3, MX1, OAS3, RB1, RELB, ROMO1, RSAD2, S100A12, SCGB3A1, SLAMF7, SLC25A37, SNCA, SPP1, TNF, TNFSF12, TREM1, VMO1, XCL1, ZNF683
Column: mmc1.docx-0-GeneCard_Code

Genes (189): ACKR2, ACTN4, ADA, ADORA3, AGT, APOE, ATM, BIRC2, BRD4, BTK, C3, C5, C5AR1, CAMP, CARD9, CASP8, CCL11, CCL5, CCR2, CCR5, CD2, CD28, CD40, CD40LG, CD80, CLEC4E, COL18A1, CRP, CSF2, CTLA4, CXCL12, CXCL2, CXCL8, CXCR4, CYBB, DEPTOR, DOCK8, EDN1, EGF, ERBB2, F2, F7, FAS, FASLG, FAT1, FGF2, FLT3LG, FOXM1, GDF2, GFI1, GLI1, GNAI3, GPR39, HGF, HMGB1, HNF4A, HSD11B1, HTT, ICAM1, IFIH1, IFNA10, IFNA14, IFNA16, IFNA2, IFNA21, IFNA4, IFNA5, IFNA6, IFNA7, IFNA8, IFNB1, IFNG, IFNK, IFNL2, IFNW1, IGF1R, IHH, IKBKB, IKZF3, IL13, IL15, IL15RA, IL17A, IL17RA, IL18, IL1A, IL1B, IL2, IL21, IL3, IL33, IL4, IL5, IRF5, ITGB1, ITK, JAK1, JAK2, JUN, JUNB, KLF4, LGALS3, LGALS8, LRBA, MAPK1, MAPK3, MAPK8, MAPK9, MASTL, MAVS, MED1, MESP1, MET, MIF, MMP1, MRTFB, MUC1, MYD88, NAMPT, NCOA3, NCSTN, NFATC1, NLRP12, NOD2, NONO, NOX4, NPC1, NPC2, ORMDL3, OSM, PDCD1, PF4, PLAG1, PLK4, PML, PPP2R5C, PRKCA, PRKCD, PRKD1, PRL, PROCR, PTEN, PTPRE, PTX3, REL, RELA, REST, RETNLB, RIGI, RIPK1, RIPK2, RNASE2, SELP, SELPLG, SMARCA4, SMPD1, SOCS1, SOD3, ST8SIA1, STAR, STAT3, STAT4, SYVN1, TCF3, TEAD2, TFEB, TGM2, THRB, TLR2, TLR3, TLR4, TLR7, TLR9, TNF, TNFRSF18, TNFRSF1A, TNFSF11, TNFSF12, TNFSF13B, TNFSF14, TRAF6, TSC2, USP18, USP22, USP7, VCP, VEGFA, VIPR1, WNT5A
Column: mmc1.docx-3-Regulators

Paper: PMC8163696
